Paper: PMC6423646
Source: Rummagene, which extracts columns of genes from supplementary tables. Genes are given as human symbols even where the study used another organism, and not in the table's order.

Column: mmr-19-04-2463.nxml--Gene_name
Caption: four groups. The genes and functions of all these identified proteins are presented in **Table II**  Functional analysis of differential proteinsCPALBA1BGSERPINA1HPXCDH11SERPINC1KNG1AHSGIGHG3AMY2AGCPSG11GSNACTG1ITIH4KRT2AMBPLMAN2FILIP1SEMG1PTGDS–APOA1CSH1HSPG2GM2AMASP2FGALPLUNC1
Genes (28): FILIP1, SERPINA1, BPIFB1, APOA1, CP, KRT2, ALB, AHSG, PTGDS, AMBP, GM2A, GSN, HPX, SEMG1, CSH1, GC, FGA, KNG1, ACTG1, A1BG, AMY2A, PSG11, CDH11, LMAN2, HSPG2, SERPINC1, MASP2, ITIH4
